Paper: PMC10662648
Source: Rummagene, which extracts columns of genes from supplementary tables. Genes are given as human symbols even where the study used another organism, and not in the table's order.

Column: 12935_2023_3109_MOESM1_ESM.docx-1-Primer_Name
Caption: **1**  Additional file 1: Table S1. Clinicopathological information in patients with LUSC and LUAD. Table S2. The primer sequences used for q PCR
Genes (7): CD68, GAPDH, GFUS, HGSNAT, LAMP2, LAPTM4A, SLC17A5
